Source: Rummagene, which extracts columns of genes from supplementary tables. Genes are given as human symbols even where the study used another organism, and not in the table's order.

Genes (1750): PYGL, H2BW1, GRK1, PGM5, MYH13, FOXB1, PARD3B, PGC, LECT2, AARD, HOXB7, BARHL1, CYP2W1, SPEG, ABCC6, SPX, STRA8, PDE6A, MRC2, ZC3H12A, MITF, PIRT, SFRP4, WNT16, ALCAM, DCN, KREMEN1, TMEM82, OPLAH, CNTN2, FAXDC2, CCDC3, FRRS1, PIWIL1, TDRD9, SLC2A14, TPST2, OR2W1, SHH, TRPS1, CDC14A, C8orf34, PCDHB2, ZNF365, NLRP2, PHGDH, SHC4, PPP1R16B, PLPP2, COLEC12, RAB38, FUT1, NWD2, TMC1, FLNC, KRT8, LAMP5, MSC, DDX4, F11R, OR5K2, ACKR3, ITGA2B, FIBCD1, DLGAP1, SYT4, JPH4, BSG, SGCD, FLRT2, HTR2C, RBP7, COL2A1, KLHL13, TNP1, IGFN1, TOM1L1, NYX, STXBP6, CARMIL2, DACH1, ABCA6, ANKRD35, AGRN, TLE4, MMP2, POTEE, PPP1R3A, FKBP10, CXCR6, PLA2G1B, C10orf105, ALPK2, FREM2, NKX1-1, MAP7D3, LAMP3, KCNH5, KCNK5, GABRA5, VTCN1, TEX15, LEFTY2, HS3ST3A1, SULT1E1, SSTR1, MARVELD1, ASCL1, IFITM3, RAX2, TMT1B, TUBA4A, OR1N1, CABP2, SPINK14, ATP2A3, POU3F2, VIT, C8orf88, CFAP45, KCNQ3, GAB1, PHYHD1, NPW, PRAMEF18, SLITRK6, C9orf152, MAGEA12, LPAR4, CTAG1A, SLC6A4, RIN1, CNGA3, GAMT, ELF5, SDK1, SCN5A, PRAP1, CD200R1L, AXIN2, TSTD1, GRIK3, PCSK9, ABO, GADD45G, NPHS1, PCP4L1, LINGO3, HFE, ERF, EIF3E, LHX3, SLC1A3, POU5F1B, EBF2, FBLN2, GREM2, UTS2R, SLC5A12, ROR2, PLPP4, KRT16, CRX, ALDH1A2, SLC6A3, VSTM2L, SCARA5, OR2J2, GNGT1, COLEC10, CTNNA2, ANXA10, PBX3, SEMA6A, SPATC1, LMAN1L, ANKRD65, RSPO4, PRDM1, CLDN1, TNS3, MYADM, CHRNB4, SDK2, AK5, ZMAT3, WNT9A, CHST1, TUBB4A, RASAL1, CILP2, TNC, SRD5A2, LTBP1, GJA10, MFGE8, SLC30A8, ASTN2, SERPINF1, DIO2, GNB3, KLF1, CDCP1, BEST3, POMC, MYH6, ISX, PRPS1L1, ZBTB38, VGLL3, KLRC3, P2RX6, IKZF3, GARIN6, GADD45A, NFKB2, INPPL1, KCNH6, SGPP2, CRLF1, LTBP2, ADAMTS18, CNGA2, MYLK2, SPEF1, DRD5, DDX60, RLBP1, WWC1, BTNL3, MAGEC1, TES, ENAM, SPHKAP, VASH2, ZFP36L1, OSR2, SUCLG2, OR2K2, DYRK3, DPT, TGIF2, RASSF9, FZD8, CHRM3, CRHR1, TNNT1, LRRTM1, SMAD3, FMO4, PTCH1, KIF26A, GRIN2A, CCDC68, DUSP7, PAWR, TFCP2L1, ANKRD30B, OR2M2, TPD52, PTER, SFRP5, PNOC, ARX, IL2RG, OR13F1, KRT7, FGF20, NIPAL4, PCDH9, DDI1, MYH7, HMGA2, ANKDD1A, NXPH3, SLC27A6, RGL1, C3orf52, ZNF804B, GAB3, SP8, MPPED1, ARHGAP32, EBF1, PLG, SCN10A, CDHR1, RPH3A, SHOX2, ASB2, PDIA2, CD82, ASB18, VSTM4, COL1A1, FAM78B, CCL24, CDKN1C, ENTPD2, TIGAR, BCHE, NBPF26, PCDHGA11, RSPO1, IRF6, IFT57, DCAF12L2, MGP, COL8A2, NECAB1, SIPA1L2, AGXT, SEMA5A, RHBDF2, RDH12, SMAD6, NPNT, SORCS1, DNAH11, CYP4B1, P2RX3, CECR2, MYL10, MEOX1, DRD1, RTN4RL1, AKR1C1, CD70, HAS2, CPNE6, CCER2, FST, MEF2B, INSC, ITPRIP, PALMD, GNG3, FOXD4, ASIC1, MCF2L2, DAPK2, CTTNBP2, LACTBL1, ENC1, RYR2, TNNC1, NTN1, SORBS3, ONECUT1, RAB3B, LGALS7, C11orf96, SERPINF2, FOXO6, ADGRV1, PRKCZ, OR14A16, ENO3, SIPA1L1, P4HA2, P2RY2, POTEJ, EMP3, CNN2, GSTT2, UGT1A6, PGA3, CSRP2, OTOGL, OR8B3, F10, KCNA1, TEAD3, CDH8, FMO1, ROBO3, LHX6, CCBE1, ACSS3, C2orf80, PCYT1B, CYP39A1, MROH7, GLI2, MCTP2, CHRNA2, SYNJ2, ACSF2, ALK, ECEL1, RP1L1, NKX2-5, NTS, GYS2, GATA6, COL1A2, PLSCR2, GNG5, SLC29A1, CDH18, IZUMO1, ARHGAP15, ESYT2, TG, GJA3, TMEM239, TSHB, CNGB1, CPNE7, CLDN34, CRHBP, AZGP1, LRRC56, MYH14, KCNK2, TH, TRPC5, PDGFRA, SLC67A1, DMBX1, NXPH1, GPR15, SSTR4, SHROOM2, MYO1B, B3GNT2, GRXCR2, TRABD2A, MAP3K1, ADGRD2, RSPO2, SACK1H, PTPN20, MBOAT1, SOWAHB, PABPC1, SMAGP, ODAM, FGF18, AGTR1, BPIFB3, ATAD3C, ROBO2, NR2E3, XDH, TMPRSS11B, ACSS1, P3H2, POU3F4, MN1, MMP23B, TOP1MT, AKAP6, MEFV, EFCAB5, OAF, ITIH2, PTCH2, PACSIN3, SNX20, ASPHD2, FOXL2NB, SLC17A8, TACR3, CSF2, TP53, CA7, IGSF23, CREG2, RBP3, COL15A1, PRLR, FZD2, CABP4, BARHL2, SNTG1, ADAMTSL1, BMP3, ARSJ, FGF5, RBM47, TMEM51, KRT222, EVPL, F3, POU4F3, EMX2, FLNA, HLX, ABCA12, OR13C3, TAMALIN, MTMR11, RGS6, POU3F3, L1TD1, SATB2, PLEKHA7, CALCB, ISOC1, ST18, IGF2BP1, HSPB3, SPTLC3, BTNL9, CYB5R2, MATN4, ISLR, SLA, CDK5R1, CYYR1, EPHB4, MSX2, SLC38A8, CLEC2L, PRPH, CEBPE, TNFRSF9, CHST11, MEOX2, RPLP0, SLC7A8, EDNRB, SIX1, GSG1, F2RL2, CACNG8, GJA1, BPIFB4, ADRB1, FOXJ1, KCNQ1, PTPRH, ADAMTS8, FKBP5, CYP19A1, NOTCH1, SMTNL2, DIAPH2, SPDEF, RAX, KIAA1210, ADTRP, KLK4, ISL1, DDC, ALPP, MAFA, DRGX, SYBU, GALNT10, NID2, LRRK1, CARD10, PRAMEF17, HHIP, LRIT2, OR2J3, GALM, IKBKE, HCN2, PRSS33, PCSK2, IFITM5, TSPO, CCDC141, ZNF280A, BDH1, BDH2, PEX5L, PLEKHH2, RALYL, PLA2G3, RDH8, LHFPL3, EIF4E1B, CATSPERB, ENTPD8, RSPO3, PPFIBP2, COL24A1, TPPP, ST8SIA5, SLC2A10, COBL, INPP5F, MET, PDCD1, NEFL, PPP3R2, AKAIN1, TMEM45A, CABP1, NRG3, GSG1L, CTDSP1, MYOZ3, SOX3, FUT5, BCO1, DIO3, DMRT2, CNTN5, SLCO1B1, ITPRIPL2, TNFRSF11B, PLA2G4D, FZD5, ZNF98, CAMK2A, CLIC1, GPRC5C, SIX6, PID1, FRZB, PKP2, PTPRQ, PROK2, TSLP, LNX2, DLL3, CYP2C19, LIX1, LYPD2, ELFN1, ABHD12B, LRRC15, ADGRG2, CLEC4D, CNBD1, GCGR, ZNF729, MME, DLX1, EPHA2, GSC, SIAH3, CA11, NDRG1, CCN4, TICAM1, GALR1, NTN3, GALNT7, GCSAM, SSX4B, SLCO4C1, TPO, CPNE4, SLC4A11, ADAMTS6, CPA5, TFF3, TRIM56, CMTM3, CDX1, SNCAIP, COL20A1, GABRE, PCDH15, PLEKHG6, CAMKK1, ADAM19, TMEM244, EDN2, UGT1A8, DIRAS3, CRACR2B, SPATA31E1, CRTAC1, MLPH, MC4R, TMEM108, PRICKLE2, ANGPTL2, GPA33, GABRD, RHPN1, ABCD2, LYZL4, OR13C5, FOXA1, TMEM171, SIK1, LGI2, PNMT, CSAG1, CA3, SLC17A9, IQGAP2, DLX3, PMAIP1, SH3RF2, SALL1, SLCO1A2, CREB3L1, PAX3, ZNF479, CRYBG3, LGR6, CDCA7L, CPLX4, GABRA2, PTGER3, ZAN, ESX1, SCUBE1, SLC18A1, LUM, BCL6B, SAMD7, FBLN5, FUT3, SLC22A3, PDE3A, OR8D2, FGF10, BOC, TCHH, GIPR, OR10V1, C1QL1, LEF1, GLCCI1, CPS1, COL3A1, FAT1, MALRD1, PLA2G4E, NHS, LTK, STK33, TRPM1, CALCRL, ITGB5, SLFN11, KRT14, NTRK1, ZBTB18, ANKS1B, WNT3, SACK1B, NAV2, RHO, RFTN2, EML1, TCHHL1, POU6F2, MAMSTR, TPRX1, OTP, SH3GL3, TMEM278, PLXDC1, RAB27B, METTL24, L3MBTL4, PCBP3, POTEB, OR2H1, GPC3, CNFN, C1orf232, ABCG8, FTCDNL1, HELZ2, CLCF1, CRISPLD2, S100A2, OR1B1, CCDC169-SOHLH2, CTXN3, ERBB4, TMEM123, PDE4A, MLN, XCL2, OR2T8, GLRA2, DISC1, DKK1, KCNIP4, TLX2, LTBP4, ARHGAP18, OR13C4, NBPF14, ITPR2, VENTX, EFNA4, RASSF10, KCNJ5, TNFSF14, FOLH1, BPIFA2, ITGA7, FGF23, P2RX1, SCN4A, CSMD3, NPPC, ADGRA2, CHRNA3, RNF144A, ZC3HAV1, TTLL10, ATOH1, JPH1, MSTN, TPM2, PRRX2, MKX, KLRC2, AKR1C2, KLRD1, ASMT, MAML2, APCDD1L, IGSF11, IDO2, GPRC5A, IL33R, RARB, LRIT1, GAL, DISP3, MAPT, DRAXIN, OBP2A, CD27, PAX4, ZNF676, EYA1, THSD4, DSG2, NDP, PPP2R2C, LAMB2, GLP1R, MYO7A, HTR4, HSD17B14, HS3ST3B1, WFDC10B, FSTL4, TERT, EDAR, RPL7, CCND1, SLC13A5, WNT7A, DLX2, MPP4, TIMP3, OLFM4, GPR78, NNAT, OCA2, KCNA5, BGN, HAS3, CALHM1, ASIC4, CAPNS2, IRX1, BAMBI, ESRRB, COLGALT2, OPN5, PPM1N, RUNX2, OOEP, GPRIN2, DYNC1I1, BMP2, PTPN5, KNDC1, RND1, EN2, HMCN2, VEPH1, VWC2L, EPHA7, HK2, ARHGDIG, GALNT6, OR2M3, MISP, LCNL1, SLC6A17, NPTX2, ADAMTS2, PRKAR1B, ZAR1, QPRT, GPX8, DOCK1, OR2T4, SNTG2, SLC22A10, SERTAD4, RFX2, ABCC4, KIAA0319, BOD1L2, VWCE, KRT80, ABCA8, FAM180A, SYT1, PDC, DHRS4L2, GATA3, FAM20C, CHRNB1, S100A11, PROM1, TYR, B3GNT9, SMOC2, AWAT2, TENM3, RBM24, TRPC5OS, OR8G5, CALHM2, CACNA1S, LBX1, FHAD1, BSPRY, CST6, WNT7B, LRP4, DAND5, GLI3, TNFRSF18, MTHFD2, TP53AIP1, AKAP4, REG1B, ZNF679, PCGF5, IGFBP5, GDPD4, AIRE, DDR2, CIMAP3, KAZN, USH1G, KREMEN2, SRL, FOXP4, ASPG, POPDC3, PDE4B, EMILIN3, GRIK2, BRINP3, TNN, B3GNT7, DCHS2, RXRA, AHNAK, AVPR1B, IRS4, PITX2, RPRML, DDX60L, BCAT2, MSX1, SYT17, LRRC7, GABRG3, RD3, SLC16A10, KRT81, NOTCH2, CRIM1, PDE6G, PDZRN4, EPPK1, LPCAT2, IGF2, ABLIM2, GABRA4, GPAT2, GOLIM4, ADAMTS12, OR13H1, C10orf71, PHLDB2, PLS3, PBXIP1, BSX, CCKAR, KANK4, MDFI, ANKRD6, RGS9BP, FGD3, LRCOL1, CRYBA4, SCN7A, TRIM61, TLCD2, PLCB1, RBMS3, RNF43, GRIN3A, TMEM35A, REEP4, CCDC8, TBX18, ADAD1, TGFB2, P2RY1, PGA5, TMEM52, NRAP, RFX4, GPC6, FOXD2, CHRNA1, KCNJ1, KLK10, PMEL, CDH1, RRAD, VCL, ITPR1, FZD7, MEI4, CACNA2D4, NKX2-2, GAD1, AHNAK2, ABCC12, TMEM184A, GPR63, MAN1A1, ANKRD33, ISM2, SPINK1, B3GLCT, CA4, CRTAP, C22orf31, CREB5, LDLRAD3, WFDC1, LAPTM4B, PCDH11Y, CDH12, WDR72, COL11A1, TFPI2, GALNT14, TFAP2C, CLDN4, DOCK8, ASCL5, OTX1, STEAP1B, DDX43, EVX1, ITGA9, FZD10, FMN1, NOTUM, MOGAT3, UMODL1, YBX3, LMOD1, ABCA4, PDZRN3, TPPP3, COL14A1, EN1, POTEB2, DPP7, XIRP1, ARHGAP9, PSAT1, BCL11A, IL18R1, TAL2, MATK, PMP22, OLIG3, STAT4, ACOT11, PDLIM3, VSX2, SYCP1, EGFL6, CTSC, CMTM5, CIMAP2, CNTNAP2, DOCK10, HMGCS2, PRR23D2, ADAMTS19, PI15, HES3, RBP4, ADAMTS15, TMEM132B, CHRNA6, GAD2, THRB, LMO1, GUCA1C, RGR, MPP3, RASL11B, RUNDC3B, CDH19, MSR1, ISL2, TEX13B, REST, CXCR4, TRIM6, RPL3L, FGF8, CDH7, CALN1, BTC, RGS4, TTC6, JAM2, VN1R4, XCL1, SOX2, EMILIN1, ROR1, NRK, ACTA1, RCVRN, COL23A1, AGPAT2, SP5, EOMES, KRT75, PCK2, NEFM, SNX7, OR2M5, SLC25A21, TMEM114, PRSS56, DMKN, CACNG5, PLAG1, OR2M4, PTGFR, ZC3HAV1L, CRYBB3, STAC, RAPGEF5, ICAM5, IGSF9, ST6GALNAC2, WNT6, GRIA4, NCMAP, KLF16, SLCO6A1, RASGRF2, ALX1, CALCR, DRD4, NIPAL1, ASIC2, PYY, SPATA24, SPINK4, TMEM132C, EQTN, MNX1, LHX1, BMPER, JSRP1, LY6E, PGA4, PLA2G12B, SLC7A2, OLFML1, GABRQ, CCR9, USH2A, ANKRD29, IRAK3, LAD1, C5AR2, GRM8, MRGPRG, PCDH10, SPMAP2, PBX1, FAM216B, GLDC, COL5A1, SPINK5, SYNPO2L, HS6ST2, TNNI2, CLCNKA, VCX, RAB37, CES1, LGALS7B, FOXD3, PPP1R17, PSTPIP2, SPACDR, TULP1, GLI1, HDC, SERPINH1, ACTN1, OVCH2, TMBIM6, PDE11A, CREB3L2, PPP1R1A, ADGRL2, ESPNL, NCAM2, PDLIM1, RHOJ, ZNF516, PCDHGB5, ERICH2, BMP5, NFATC1, DKK2, MARCO, COL16A1, CNGA1, TSPAN2, PDGFD, COL4A6, DNTT, SLC25A37, POTEA, PSAPL1, SLC6A11, GLIPR2, CFHR3, TGFBR3, GALNT13, GABRR3, SSX4, OR1Q1, MROH9, AANAT, TNNT2, FYCO1, RGS9, COL22A1, LRRC38, RP1, MS4A15, SDC4, DPYSL4, SLC2A9, NPVF, ALX4, SLC6A20, LOXL4, IL3, COL21A1, SOX13, TMEM252, MYBPH, ETV3L, SPOCD1, LRIG3, YAP1, RUNX3, FUT6, HHLA1, ALDH1A3, KRTAP3-2, KLHL30, NHSL2, GPC4, ID1, PDE1C, STRA6, PRAMEF19, FERMT1, OC90, TMC2, SYNDIG1, OLFML2B, REEP6, NFATC4, DLX4, FREM3, SLC14A1, CNTN3, METRN, LMX1A, RXFP3, GARIN5B, ZFPM2, CRB2, CTAG1B, SLITRK1, OPRK1, MYOM3, CCDC152, GRB7, DAPL1, SFRP1, A1BG, SLFN13, CYP4F3, SLC10A4, FAM151A, EGR4, CARMIL3, MOB3B, INS-IGF2, TSPAN8, RNF183, UNC5D, LY6L, VWA3B, SLC34A2, DES, FGFRL1, LRP2, PCOLCE2, DENND2C, PTHLH, ZNF860, MSLN, ADGRF1, ERN1, OR2AT4, CAV3, COL8A1, TMCO4, CLC, BCL11B, FGFR2, PSKH2, CDK15, RAPSN, NGFR, ADAMTS16, DOCK5, TFAP2A, LRP5, ATP8A1, CYP27B1, NTN5, PRODH2, FOXL2, DDX31, KRT5, WFIKKN2, P4HA3, UNC5C, FBXO2, AQP5, CTSV, DPP10, KLHL4, TAL1, SH3RF3, SCEL, CHRND, ADAMTS9, CASP7, NETO2, ATP4A, SCG5, PAM, PLEKHA4, FAT3, EDARADD, LMO3, FEZF1, TRPM8, C7, IER3, TNNT3, PRUNE2, KLK12, NKX6-1, FBN1, BCL2L12, LHX5, SLC13A4, LAMC2, EVA1A, AFF1, IL9R, CYP26A1, MUC5B, WIF1, PROKR2, DGKB, DMRTA1, CLYBL, CAPN8, ODAD2, EPHA6, MRAP2, NOG, SYNGR4, LYPD1, KLHDC8B, REM1, WNT10A, MYL4, KRT17, ISLR2, ROBO1, IGFBP2, LARGE2, PRDM16, EVC2, PRELID2, KIRREL2, RIPPLY1, GLP2R, TRPC3, IMPG1, CD300LG, SLC12A2, C1QL3, PIWIL3, GREM1, NPAP1, OR11H2, RGS16, DCAF12L1, SLC26A4, FMOD, GPR179, MOGAT1, FGB, VGLL2, TCF7L1, PAPPA, EPHA4, PTGS1, EFHD1, PRDM14, DCT, GRID1, WIPF3, MYOZ1, EGLN3, CFTR, DKK4, ARHGAP29, DRP2, PCDH17, BMP4, PRR23D1, LOXL1, HS3ST5, TIAM2, EMB, ACTG2, RASIP1, CHL1, PLPPR3, WNT5A, CSNK1A1L, HPGD, ADRA2B, SLC39A4, RTP5, A4GALT, CYP4F12, TCF3, GRHL2, INHBE, RGS8, TMPRSS2, RINL, CIMIP1, LRIT3, RYR1, SDC2, NKD1, PDE6H, TMEM229B, NEK7, TNFSF9, NKAIN2, CLEC2A, GALNT12, SLC30A3, CNGB3, IMPG2, PCOLCE, CEACAM19, POU4F1, SHD, CELF5, LIF, DHRS4, TRDN, HKDC1, SLIT2, ASB9, SCTR, VIM, TMEM176A, ADAM7, MEIS1, BSND, MYC, SERTM1, CDH4, ABCG4, ZNF804A, SYK, PAX9, AMHR2, AIPL1, NTNG1, KCNH7, VASP, NEUROD2, CRISPLD1, CFAP144, GRM1, SAMD11, CLEC6A, TLX3, FIGN, LIPA, MYL9, CNPY1, SAG, CDH23, PKDCC, ASB4, CPAMD8, PRDM12, TRAM2, C11orf87, BARX1, HAND2, CD109, TBX21, PLAC9, GDNF, HIF3A, SP6, CA12, IL15RA, EDA, COL4A5, WNT11, ZDHHC11B, BICC1, SIX5, PRIMA1, BTG2, SLC26A7, TSPAN10, OR1N2, TMEM176B, MFAP4, NKAPL, PTH, TSPAN18, CDH26, LGR5, IRX6, PTPN13, EREG, SNAI2, HTR3B, LDHB, IAPP, ABHD15, DBX1, CLDN19, SERPINB13, TRIM14, TMTC2, CYBRD1, GSTT2B, FBXO32, KIAA1217, GULP1, AJUBA, CIROZ, AOX1, S100A5, S100A14, LIN28A, SCNN1B, GPR12, SORCS2, EVC, PDE6B, COL12A1, GABRR1, MEIOC, VWA1, APOL4, TC2N, APOD, GK2, MUC12, SGCA, STK32B, MYRF, PCSK1, SOSTDC1, TLL1, ANXA13, MLXIPL, RBM20, NTF3, ZNF503, TEAD4, ARSH, ADGRA1, FOXC2, SELENBP1, GPR152, TLL2, ADGRG5, PLA2R1, NRCAM, TSKS, SLC35D3, KLK2, GSDMD, CRYGD, MAPK15, VRK2, RPA4, HTR3A, CPB1, NPR3, GDF7, TNFRSF19, SH2D3A, IGF1, CCDC85C, CHN2, PCDH18, ZNRF4, SOX21, MYO7B, HTR6, ARMC12, FAM43A, STC2, UPK3A, ATP6V0D2, HTR1E, LNX1, TRIM58, FGFR3, CYTL1, IHO1, TCF7L2, PPM1H, LHX9, SETD7, PDIA5, TSHZ3, PTX4, TRIP10, TRIP6, RARA, ELN, ASCL2, GPR26, TGFA, PHKA1, CRB1, CPED1, NGB, HOXA13, PTPRT, CASZ1, TRIM25, OPRD1, C1orf53, SHC1, HAPLN1, KCNJ12, TESC, MDFIC, MYOCD, PI16, PRDM6, GBX2, ARSI, EXPH5, TULP2, RGS10, TGIF1, GNAL, MYT1L, PERP, ADAMTS5, CALB1, MRLN, RS1, ABCA7, RUNX1, MYO3B, LAMC3, TGFB1I1, FBXL7, PPP2R2B, ADAMTS20, LRRC18, NKX3-2, PODNL1, ART3, LHX8, ITGA8, OTOP2, PKD1L2, VWDE, AK7, OR2W3, MAGEC2, HTRA3, TWIST2, PRAMEF20, POTEF, LOX, TPH2, GRIA2, NEU4, MSN, PITX1, ADAP1, RND2, CSPG4
Column: vdaf194_suppl_supplementary_tables_2.xlsx-DE_genes_Gr4_vs_other-HGNC_ID

Genes (1249): KRT19, CAMSAP3, CPNE9, NPFFR2, TNFSF11, LTK, LRRC7, FOXL2, LACTBL1, GPC5, INHBA, PTX4, RASSF10, EPHA4, STC1, IFT57, HOXD8, SIX1, OR2AT4, KLHL13, APP, TSHB, DCAF12L2, KAZN, CD226, OR7D2, PDE6A, FSTL5, LRRN1, CDYL2, PLTP, GRM8, LRRC38, NWD2, SPNS2, IL22, CALCRL, AMY2A, KCNB2, PDE6G, GHR, NEU2, L1TD1, ST6GAL2, OPN5, ADGRV1, TMEM45A, EMX2, DLX4, SYCP1, ASXL3, YBX2, NKAPL, SLIT2, PLCXD3, ZNF534, PCDH8, RFPL4B, IQSEC3, MAGEC3, VSTM2A, LRP4, CDH23, MAGEA6, ALDH1A3, KLF12, DCDC1, SP5, GALP, CUBN, CDH18, CRB2, CABS1, LAMP5, GFPT2, THSD7B, MAGEA3, ADAMTSL1, ASCL2, SMIM9, NPTXR, ARC, AMHR2, PPEF2, EN2, ABCD2, KBTBD12, MDGA1, IPCEF1, ZNF732, MAGEL2, CALHM1, FGF10, LRIT1, RFX2, FUT1, HTR1A, TUNAR, NPNT, AKR1E2, APCDD1, TRPA1, LBX1, EPHA5, TRABD2A, RGS7BP, SYN3, SLITRK3, CD24, MAGEA12, SGIP1, ADAMTS7, PRSS12, MAFA, PRKG2, CYP19A1, KLHL1, ST18, TNFRSF19, FAM149A, DENND2C, DPP6, MYB, TPBGL, STH, HLX, SIPA1L2, CNTN1, TWIST1, GRIK3, KCNJ4, PRKCB, PADI3, VWDE, SUSD1, SEMA3C, INSM2, LHX5, IRX5, EPHB6, FGF2, SCGB1A1, LRRC63, FRMD4B, IZUMO1, ACHE, CLDN9, SLC7A8, MYO3B, CD70, NXPH2, LSR, PPP1R17, HOXB7, SPECC1, MYOM3, SLC1A3, NECAB2, SHOX2, CELF5, PATJ, RGS9BP, SYK, DPF3, TNFRSF11B, REM1, RCVRN, NEUROD6, FGF18, RAPSN, DDC, CACNG8, ARRB1, STOML3, CLVS2, CTTNBP2, TNNI1, CABP1, PLSCR2, EFNA4, GADD45A, FMOD, CEP112, MAK, TENM3, NECAB1, SLC2A14, CYP11A1, FRMD6, OVOL2, RBM24, TMC2, HYDIN, TEKT1, HOXD11, MED12L, LYPD2, RGS8, DSG1, CD300LG, PRR35, AKAP4, CRABP1, COL2A1, SLC22A16, FOXA2, MUC19, SFN, TMEM132B, CHRNA4, AIMP1, C1QTNF4, ZIM2, NKX6-1, CXCL11, RUNX2, LHFPL5, CABP4, CROCC2, GPLD1, DCN, TRHR, HOXD9, TMEM51, SAMD7, PLEKHH2, RELN, NFIB, IL1RAPL2, SORCS3, ZNF503, PIRT, PPP2R2C, NTRK3, SYTL1, NPAS2, NPAS1, TSPAN11, CFAP100, ZNRF4, ZNF154, CNTN6, DLX5, FZD1, RNF43, CST3, TRIM71, SYCP2L, SPANXB1, COLGALT2, PCNT, SMYD1, TNFRSF11A, OSTN, GCNT4, MYZAP, ASB15, WNK4, RGL1, BMP4, CCDC169-SOHLH2, ZNF804A, HAND1, NOX4, ASCL4, VWC2L, ERN1, RBM46, MRGPRE, KCNA1, TRIM58, TMEFF2, GPR37L1, NOS2, NPS, TBX18, NEDD4L, SMIM43, GRK1, TTC29, MDGA2, NXPH3, TAC1, NAV2, PRAMEF19, TNFRSF18, GRK3, PRMT8, MSR1, EML6, ADGRB3, ASMT, NPR3, GABRE, NOTUM, PPP1R3A, MYOCD, RTP5, ERBB4, GNGT1, CDHR4, CFAP46, ZNF831, LRTM1, NOL4, PDLIM3, SNCAIP, ATOH7, ADGRL3, TPPP3, LECT2, SLITRK4, ZAN, MYOT, SCUBE1, GALR1, MATN4, SEMA3D, TNR, HOXB13, PLEKHF2, CCDC28A, PCOLCE2, EYA1, CYB5R2, GALNT12, COL10A1, RHO, MYO1H, TRHDE, NXPH4, MYO1B, KHDC3L, ODAD2, OTP, ISM1, WDR64, ADAMTS20, C7orf33, EMID1, RASGEF1C, HOXD10, PIWIL4, SORBS2, FAM216B, EFCAB5, SRD5A2, GLRA3, C22orf31, HK2, TGFBI, UNC5D, CLCN2, ADORA1, ALPP, MYRIP, ACKR3, ZFP42, MCF2, TMEM213, HERC3, SLC13A2, TSPAN17, SGPP2, SLC17A6, ASCL5, ALPI, TMEM114, LIN28B, FOXF1, FOXN4, GALNT15, AKR1C2, LMOD2, F10, KLRD1, EYS, TOX, SMIM24, KHDC1L, OR2W3, ESYT2, CRISP2, ARHGAP15, DIO2, FZD6, MATK, FNDC1, FJX1, CNTN5, ADGB, TSPEAR, DMRTA1, NSMF, TLX3, EPHA3, SLC6A15, TRPC5, YAP1, MIA, XAGE5, TTC6, PRL, GALNT10, NPY5R, BARHL2, BTBD17, SLITRK6, ASB5, ABO, CPLX4, CACNG3, COL21A1, ONECUT1, TMPRSS11F, NKD1, PDILT, CDK5R1, ANKRD33, RPRM, VWA3B, CALCB, NR3C2, FCER2, EPHA7, TNFRSF9, PCDH17, NXPH1, PRDM6, LRRTM1, KCNK3, ITGA9, OSR2, RAI2, CFAP73, CRX, FOXI2, YIPF7, DYDC2, NDST3, CRLF1, WNT11, CD5, BEND4, DMRTB1, LHX4, CCDC172, ASPN, AGR2, NKD2, KCNJ5, AFF2, GYPE, LHX2, TRIM49, ERVMER34-1, PCGF5, ZNF804B, MLPH, PRPH2, VIM, TMEM108, GLT8D2, PDE2A, TYR, HS3ST3B1, PGC, CAPN6, EDN3, AIPL1, KRT222, BAMBI, EIF4E1B, BLK, LOXL1, SYNJ2, RASIP1, FBXO39, ANKRD30B, VAX1, RTTN, PDLIM4, TFAP2A, LGR5, XKR4, PTPRQ, GRIA2, KCND2, ARL4D, PAK3, OR2K2, SPRY2, MCOLN3, PIWIL2, ABCC12, S100A5, CHRNA3, ADGRG2, FEZF2, RP1, EFHD1, CHRNA1, MB21D2, CCDC152, SLC6A2, HOXD12, ZNF257, CPA1, SCRT2, IRAK3, TMEM229B, MMP2, HOXD13, GSG1, SLC24A4, AKR1C1, FRK, KRT17, TNNT3, STC2, RSPO2, TRIM6, QPCT, EFNA2, TMEM196, STUM, PRSS33, P2RX6, OCA2, SNX20, TNNC1, MYO7B, MOCOS, ESRRB, SRPX2, IQUB, ZIC5, BRINP3, NPY1R, TMTC2, ATOH1, REG1B, DNAI2, NRL, COL13A1, ZNF215, CELF2, MAT1A, PRAMEF12, HS3ST5, SLC6A4, TBX21, KLK4, C8orf34, ITIH2, GPR88, ZNF679, CCDC68, DOK6, LPAR4, NUDT4, NRCAM, CCDC187, FBN3, DLK1, PLCB1, CPS1, GPR17, FOXI3, RD3L, PRR9, LRIG3, RALYL, COL27A1, DDIT4L, ARPP21, SH3GL2, PCDH7, GPA33, BTC, PRODH2, ZNF98, ZBBX, LY6G6D, OTOP2, CNGA3, MCC, FREM3, FOXL2NB, OVCH2, ISLR2, GPR12, DDR2, RGS7, VIT, ESPNL, CHRM1, HCAR3, KCNH5, GDF7, IGF2, CIDEA, PCDHGB1, CSF2, ENOX2, NR1H4, INSC, ADARB2, FZD10, RAB11FIP2, FAT2, CD82, ZBTB18, FGF5, LDLRAD3, GABRG3, MET, EBF3, OPTC, AIRE, PODNL1, DKK1, PELI2, ADRA1A, ELFN2, NANOS3, SLC8A1, CRHR2, CAMKV, NOS1, LRRC55, GJD2, GRM5, STAC, SPMIP9, TES, WNT16, REDIC1, RPRML, KRT83, PRCD, GOLGA6L2, IMPG1, OLIG3, EVX2, LEF1, ALCAM, RAX, B3GNT9, BNC1, CFAP206, ACSM1, SLC17A9, PCDHA7, EMB, EBF1, EDARADD, HMGCLL1, GUCA1C, TMEM132C, MSC, RASAL1, NNAT, FGF20, RIPK4, EPHA8, TEX15, SPTLC3, OR2T8, CNTNAP5, ARMC3, EN1, MC5R, ADGRG6, ERICH2, PTCHD4, TMPRSS11A, UNCX, CCDC3, MPP3, GATA4, PDE11A, CNGB1, LUM, TMIGD3, CYP4F12, SGK1, PCDH11X, SHTN1, CITED2, NKX6-3, SPINK6, CLEC2L, GRIP2, FANCC, DMRT2, LGALS9C, COLEC12, ZNF385C, DEFA5, RNF183, GYPA, PDE4B, AWAT2, CENPW, DEFB124, CEMIP, OR5K1, SPX, PDE7B, B3GAT1, KREMEN1, SLC30A3, LEMD1, SLITRK1, LMX1A, CDC14A, SHD, POU3F1, RPH3A, PTGER2, NDNF, RASSF3, DLGAP1, CARTPT, BMP5, KCND3, FAT3, GUCA1B, TMEM100, GOT1L1, HOXA1, SYN2, KLK13, TMEM255A, GRM4, BEND7, PLCH2, CCDC144A, MYH15, DKK2, SPINK13, JAM2, ALDH8A1, SHISA6, RAVER2, NCMAP, TSPAN9, GABRR1, NETO1, GNAT1, CACNA2D1, LVRN, SHMT2, DSP, CNGA1, KCNS1, MTSS1, TTR, ANO4, SLC37A1, DDX31, SI, TPSG1, SYTL4, EFHC2, KL, SLC1A7, SP7, PTPRT, TRIM67, NTN5, KCNK17, XG, KIF26A, POPDC3, C16orf90, KCNJ3, GAD1, MIMS2, ABRACL, TAL1, SEMA3A, PRPH, GSTA1, NET1, TUBB2B, HHIP, CARMIL2, DCT, CRHR1, CCL25, TLE2, PCSK1, TRPM3, CADPS2, P4HA2, HHLA2, HTR2C, TCF7, GPR78, C18orf63, KCNA5, IL20RA, PTCH2, EMX1, ASIC2, PDE9A, GCM1, KCNC2, CHRND, OTOP3, TRPC7, CDHR1, CFAP74, RNF133, TEX11, RIMS1, RXFP3, HECA, FREM2, PTGFR, DMRTA2, BARHL1, PHLDB2, SUSD4, CACNA1E, AXIN2, RNF148, TMSB15A, KLHL40, PALMD, OPRM1, COL5A1, GRM1, FKBP10, HUNK, FST, GLRA2, CFAP47, PYGL, CACNA1I, TRIL, TMEM132E, NALF1, TPRX1, IGFL3, KRT15, DKK4, RUNDC3B, PRDM13, TRPC5OS, CDH12, LMX1B, AGTR1, OPRD1, NAT16, KRTAP10-10, IFNLR1, PLA2G4D, PRRX1, AQP3, COL19A1, DSCAM, ZMAT4, LCN8, TGFA, SLIT1, DSG2, SCGN, CBLN2, TRDN, CLYBL, PRAMEF20, SYT6, CACNA1A, ATOH8, ALK, ENPP3, KCNH7, CFAP61, DRGX, CPN1, SMOC2, HAND2, PCDH11Y, SLC13A1, NEUROD1, NDP, C7, A4GALT, MYBPH, ART3, GPR26, PPP1R16B, VHLL, MUC16, COL16A1, UBE2QL1, GALNT14, RTL1, KCNK1, LMO2, SLC10A4, PRICKLE2, SH2D6, LHX8, IL15RA, CATSPERD, MAB21L1, SIX5, VWA3A, MAP3K19, NPFFR1, GJA3, PRDM12, ZNF705A, SLFN11, NIM1K, HES6, SERPINB13, ITGA2B, WIF1, TPH1, MAGEC1, ADH1C, ATP1B4, NIPAL1, IQCF3, RGR, CMKLR2, CALHM2, DIRAS1, USH1G, LRP2, MGAM2, PLA2G3, L3MBTL4, SLC5A8, PDZK1, RDH8, SNAP91, PNLDC1, EOMES, PTPN5, CCDC148, PLS3, BOD1L2, DDN, PHLDA1, ZNF648, LPO, RASGRF2, COLEC10, LGSN, ENC1, MGAT4C, LOXHD1, EDIL3, IHO1, GYPB, ANK3, SH3GL3, MEPE, PLAC1, SOCS2, SFRP1, CLDN19, NRTN, NYX, ABHD12B, OPALIN, MPPED1, KLHL29, C3orf22, RBP3, PDC, AMPH, MRAP2, GDNF, PKP4, SH2D7, PAPSS1, AGBL1, VIPR2, KRT14, NKX3-2, ICAM5, PCSK9, MYL1, FOXE3, RAD51AP2, GXYLT2, TRIM49B, PTHLH, MKX, PRELID2, COL23A1, KRTAP10-6, HCAR1, EPO, GPR68, ADRB3, ALX1, NGF, SPON1, LIF, PTBP3, ULBP2, SEMA7A, MPP1, CCBE1, FBXO40, DCBLD2, DCDC2, AGXT, COL8A2, TBX1, ZFHX3, F13B, NTRK1, TRIM49C, RUNX1, SLC35D3, HAS3, OTX1, MYBPHL, BHMT, RSPO4, HMGA2, NTSR1, MYT1L, ID4, HDAC9, HMX3, ADAM19, SLC6A3, CAMK2N1, NPVF, CACHD1, SCEL, CHRM4, PYY, CORO2B, PAX3, MEOX2, PAPPA2, LGI2, CCNO, SEMA3B, SPNS3, CRH, DBX1, CFTR, LHCGR, PAQR9, FOXG1, FGF8, POTEF, ECT2L, ATP8A1, GK2, MYOZ1, FUT4, QRFPR, SAG, KCNK2, MSLN, FAM78B, FOXP2, SELENBP1, GNGT2, RSPO1, C14orf39, LRAT, ROR2, HOXA2, CACNA1H, TACR3, GPC6, PRSS56, BNC2, KCNJ18, OR2L2, RASSF9, RASL11B, EFCC1, NPHS1, PDE1C, ASB13, ELAVL2, LHX6, EVPLL, JPH1, CNGB3, SIAH3, DCAF12L1, PASD1, NTN4, DLX3, EBF2, KCNIP1, SPANXD, NR2E1, TMEM215, ABR, GPR153, KIF12, SCARA3, ARHGAP36, RNF180, BCHE, TRIM51, DCX, FOXA1, KLK12, HOXD1, SETD7, CXCL12, ZSCAN4, FOXO6, AHR, EGFR, AKAP6, ESX1, LGR6, SPOCK1, PSAT1, COL3A1, ZP2, CDH1, CCDC62, MOB3B, OR2AG2, CPNE4, NPY2R, SATL1, PHF3, IGSF1, ISM2, SLC16A7, CHRNB4, CPB1, LRRIQ1, PTGS1, DNAAF6, MSX2, GUCY2D, PNPLA1, CER1, KLK10, FBXL7, ESRP1, ETNK2, HOXC13, ZAR1, SP6, ENTPD8, NKAIN1, TJP3, PNMT, HACD1, SIX6, APLNR, FHAD1, GHRHR, POU4F1, PGM5, POU6F2, KLHDC7A, SCN3B, SNPH, GABRG2, MAGEA11, RREB1, HCRTR2, NR2E3, RSPO3, DRP2, ELAVL4, ZNF716, FABP4, OR2T33, CLU, TTC9B, INHBB, HECW1, ADAMTS3, PPFIBP2, NID2, DSG4, CDCP1, ABTB3, ALPL, PDE6H, GABRA5, DNAH7, PLXDC1, VTCN1, HOXD4, CTNNA2, PPP1R1B, TRPM5, MEGF11, C1QL3, ADAM12, ECEL1, BRINP1, RAX2, GMNC, TNC, TMEM47, LIN7A, VSX2, CATSPER4, WFDC5, SALL3, CTCFL, SOHLH2, ZSCAN12, SV2C, EPPK1, RIPPLY3, LHX3, TGM3, DACH2, TCP11, NRN1, CDH9, PITX1, PROKR2, DNTT, EPHA6, CD200, SERINC2, EML1, SLC22A23, ADH1B, ITIH5, KRT16, CFAP77, IFNK, HOXB8, VWA5B1, TH, PKHD1, TBCK, MAPT, NGFR
Column: vdaf194_suppl_supplementary_tables_3.xlsx-DE_genes_WNT_vs_other-Ensembl_Gene_stable_ID

Paper: PMC12559851 (part 5 of 9)
